Source: Rummagene, which extracts columns of genes from supplementary tables. Genes are given as human symbols even where the study used another organism, and not in the table's order.

Genes (787): DIRAS2, TTR, NPR3, SLC24A2, BEST3, DOCK8, KCNJ6, HCAR1, GCG, OR9Q1, ALDH1A3, WNT11, IL20RA, RSPO1, MC5R, TNFSF14, CNTN2, SAMD7, GPR160, LEF1, EMILIN3, SLCO4C1, TRIML2, CACNA1G, SLC26A7, SLCO1B1, FGF2, WNT10A, SOSTDC1, SMOC2, HCN2, SOX9, GAS1, RPTN, ROM1, LIN7A, ZAN, ELAVL3, SRL, EVPL, NEBL, GCGR, PRDM12, OR2AT4, MYO16, GLYAT, DRGX, DKK4, PALMD, FAP, CNGB3, ASTL, USP43, DMRTA1, GNG3, DMRT2, BMP10, LOXL4, GSG1L2, NXPH1, ASCL1, EMID1, PDE6G, INHBB, DAB1, OR1Q1, MAGEA3, SAMD11, ASMT, MOB3B, ABHD12B, CD19, CSAG2, GPR87, SFN, GLI3, POSTN, ANO2, CACNA2D4, PAPPA2, OGN, GSG1L, APC2, BNC1, HUNK, ATP1A2, CXCR4, TSTD1, KRT33A, SHOX, MUC19, TNFRSF18, MYL1, LRRC4B, CFHR3, CPNE6, AQP7, TPPP3, GPR61, CSMD1, RUNX2, LMOD2, MROH2B, DAPK2, BOC, MYL7, PDLIM3, CCDC89, MMP17, PDC, PCOLCE, RXRG, DOK5, SLC4A11, NTN3, GLI1, CRTAM, TMEM235, ADRB3, PTX3, WFIKKN2, COLEC12, ASPG, RPRM, TPRX1, PPP2R2B, PLXNC1, NTN1, NEU2, NOTUM, GABRA5, REDIC1, FAT2, CSAG1, PPP1R17, MCF2L2, RBP3, GATA5, PCSK9, TNNT1, IAPP, TNC, CEACAM7, NPW, OR1B1, LYVE1, CARD18, COLGALT2, FGA, FOXA3, CXCL14, GNGT1, SFRP1, SLITRK3, HS3ST3A1, CHIA, LRP2, OR2W3, PCYT1B, GNB3, VSX2, KRT83, APELA, GPR88, ABCA4, XPNPEP2, LCN15, GSG1, TMEM98, KCNQ5, DOCK9, SSTR4, KLHL13, TSPEAR, RASGRF2, PLSCR2, GRM8, CTTNBP2, AFF3, EDA2R, SBK2, PGC, CRABP1, KRT14, TNFRSF19, CHL1, FABP7, LRRC18, NMNAT2, FAM181A, TGFA, PRLR, CACNA1S, KSR2, TDRD9, C1QL1, KPRP, NEFM, AGXT, CACNA1A, RS1, CDH23, GALNT15, FRRS1L, NOVA2, NRL, SCGB1D2, ZNF99, CHDH, ABCG4, WDR72, ADGRA1, CNPY1, ELN, TPBGL, MUC7, TTLL10, GPR68, GABRR1, SLC6A17, GCK, LRRC55, RASGEF1C, TMPRSS3, EIF4E1B, ELSPBP1, KCNV2, RD3L, SOX3, RP1, SPMIP9, GRIA4, SLC6A19, FGF9, NRG1, POU3F4, NPFFR2, KRTAP10-11, CLDN1, GAB1, MAP1LC3C, CLMP, MPP4, HCAR3, CABP5, F9, PCNT, LCNL1, ATP6V1G3, DRD2, KRT17, COL25A1, ANKRD35, TCERG1L, BOLL, ITGBL1, ETV3L, HLX, APCDD1L, IGFBPL1, SH2D3A, PRAME, MNX1, OPRM1, APOBEC4, ITIH2, FAM131B, AQP4, ABCA7, DEFA5, SP5, NGFR, SLURP1, KCNH6, TNNI1, KRT31, SSTR1, STMND1, ARL4D, GABRE, MYOCD, CLIP2, SLC7A3, RNF112, ZFPM2, LHX3, PPP2R2C, GLIPR2, RTP5, SLCO2A1, NEUROD6, TACR3, KCNG4, PNLIPRP1, RASSF9, SATB2, PRAP1, EGFR, TMEM244, AIF1L, CLEC10A, HECW1, MYOG, TFAP2A, CPED1, ST6GAL2, UBASH3B, TFPI2, JPH4, VTN, GFI1, SLFN11, NCR3, PDE6H, SLC13A4, RPRML, MYOD1, UPK3A, RORC, ROBO2, GBX2, TFAP2C, EPHA8, DKK1, BMP4, ISL2, CDX1, TYR, ANGPTL2, SCG5, PCDH11X, OLIG3, TWIST2, CDX2, MYOC, ADCYAP1, GCNT2, PAX1, APOD, ADRB1, OPALIN, APP, RTN4RL1, PDX1, TCEAL6, TMEM144, SEMA6A, NPVF, FOXL2, MDFIC, CRX, CNGB1, PTH, ILDR2, CROCC2, CALCB, PDE1C, SI, FAM133A, CYYR1, ZNF521, CHRM4, TGM3, GUCY2D, WNT6, PSTPIP2, PRR23A, C14orf180, TPO, RD3, EYS, HAND2, OR2T33, WNT5A, CYP26A1, HOXC13, ADAMTSL1, GALP, GRIN2C, ACTL8, EN1, BSX, ATOH1, CYP4F12, FIGN, NPTX1, MSR1, POTEE, CLYBL, KCNJ12, FBLN1, JAG2, LACTBL1, PIRT, METRN, SLITRK2, MAGEA12, ZFP42, TP53AIP1, ODAD2, IMPG2, SORBS2, EN2, NALCN, FOXP4, KANK4, PTGDS, MAGEA10, PRKCB, FOXB1, CLU, CNGA1, SNTG2, DLX5, MC4R, PTPRK, TRPC7, CA14, HHIP, GPR155, MDFI, MGAT4C, PAX6, MSX2, CDH4, MYCN, CNBD1, PRPH, IGLON5, CT45A10, SNCAIP, RAX, GLYATL2, ADGRG3, PRSS21, TAMALIN, EPB41L4B, POU5F1B, CDHR1, KCNA2, TNNT2, KIF26A, PKHD1, HSPB3, PAQR9, KLHDC7A, FLRT2, MYCL, VSTM4, TMEM176B, PPP1R14C, SEMA3F, AMHR2, ADGRG1, RP1L1, KNDC1, SLC1A7, C10orf105, ENAM, FAM216B, LHCGR, SLC4A8, COL21A1, BCL11B, KRTAP10-6, GBP7, HMGN5, SLC6A18, ENPP3, ADORA1, MAGEA4, DKK2, DCHS2, LHX9, TMEM278, KRT32, CPLX4, F3, ASCL2, ITIH5, LYPD2, SYCE1, EHF, RAX2, RGS9BP, KCNJ18, KLK10, OC90, COL27A1, RAET1L, GPR78, IRX1, SPINK5, CPNE7, TRIM58, CYP4F2, RNASE8, RABGAP1L, CCDC172, PRICKLE2, IRX6, CABP7, GAD1, TULP1, MLC1, ADGRD2, NKX2-2, SLC14A1, DNTT, LY6L, TRPC3, FGF5, IL25, SPHKAP, ARHGAP36, PLEKHG6, PYY, BLK, IL9R, EVC2, FGF19, GNGT2, MYZAP, KIAA1210, HMGA1, SULF1, PDE11A, FOXG1, SLITRK1, MAGEA6, SHD, RDH12, C20orf141, CER1, CT45A1, CNTN6, KRT82, NKD2, HLA-G, DLX1, GJA3, CPLX3, GARIN5B, PDPN, DISC1, KCNMB1, FSTL5, HHLA1, DEFB124, CMTM5, PAX3, LAMP5, CAMKV, FAM110C, ABCC6, ASIC4, PALM3, PHYHD1, MOCOS, NKD1, SLC38A5, ELF5, POU3F2, SLC22A16, LIN28A, TBX21, GABRG2, RNF175, GREB1L, COL13A1, USH2A, PROM1, CEMIP, LAD1, PRODH2, DMBX1, BSPH1, CFAP52, FOXL2NB, GLI2, CPA5, ANKRD33B, CRLF1, PLPP4, NDST3, LMO1, DPYS, INSRR, AKR1B10, CABP2, TLX2, KLK4, TRIP10, KLK3, CFTR, PLPPR5, PCSK2, ABLIM3, MTNR1A, TNFRSF11B, FGF14, SST, FEZF2, GUCA1C, RBP1, CYBRD1, FGF20, GNAT1, GUCA2A, SOX2, OR1N1, LAPTM4B, EDN2, OSR2, GPRIN2, NR2E3, KIRREL2, IL18R1, TNFRSF9, INSC, ASCL4, OR1J2, XCL1, PDGFRA, SMLR1, SPOCD1, BCL2L10, GRK1, LRRTM1, C16orf89, TAC1, MYO7B, KCNJ1, TGFB2, PI16, IGF2, NPHS1, GRXCR2, KCNA1, SLC5A12, CRB1, SMARCD3, PLA2G12B, AKAIN1, RALGPS2, RGL1, PCK2, RFTN2, MAGEC3, RDH8, FAM43B, C1orf232, CCDC122, SPATA3, KRTAP10-10, TTC9B, BMP5, DCT, ARR3, NDP, UGT3A1, RCVRN, CLC, TRPM1, PCDHAC2, AKAP6, SPNS2, GNG13, TMEM176A, ARHGAP18, EBF2, BARHL2, VIPR2, CLEC4C, C6orf141, BCO1, OR2AK2, ART3, RPH3A, CCIN, NXPH4, ANKRD33, ANKRD34C, SLC2A14, TKTL1, RSPO4, FBXL7, SPTLC3, XDH, PPP1R3A, COL19A1, TEK, PRR35, IL1RAPL2, CHST9, PVALB, PDGFC, AIPL1, RSPO2, MYC, KRTAP10-7, PABPC5, GRB14, HAND1, RBM24, EXPH5, POU3F3, OSTN, AANAT, LHX5, DACT1, ESYT2, BDKRB1, GABRR3, CAV3, LMAN1L, PDE6A, CCL13, IMPG1, POTEF, SULT1C4, TNP1, NDST4, ABCD2, TSHZ3, NRIP2, LRIT2, TERT, RPL3L, MC2R, ATP2A3, CSAG3, PCOLCE2, SAG, IRAK3, LEFTY2, ABCB4, CTCFL, MATK, ARHGAP9, A4GALT, LHX1, TRABD2A, FKBP10, KRT35, EDN3, LGALS12, EYA1, RGPD3, NHLH1, BANF2, C2CD4A, GLP2R, TAL2, NIPAL1, ATP6V0D2, NKAIN4, PRPH2, APBA2, HOXA1, PCGF5, SLC35D3, EML1, CCND1, NTNG1, CCER2, GRIA2, DSC3, TMEM169, NAV2, OR14A16, CCER1, OR2T8, PNPLA3, PLCZ1, TMEM229B, DAND5, WIF1, AHNAK, KCNH5, USP2, MAB21L2, RNF43, FZD10, ROBO3, FZD1, KRT9
Column: vdaf194_suppl_supplementary_tables_3.xlsx-DE_genes_Gr3_vs_other-HGNC_ID

Genes (1162): SELENBP1, SACK1H, YAP1, KRTAP5-5, ASPDH, TMEM82, CHN2, NNAT, C8orf88, PLTP, FAT2, GFPT2, KCNA1, GK2, NHLRC4, NOTUM, ALK, PAWR, NPNT, CLYBL, APOBEC4, TLE4, DMRT3, RPL30, KCNIP4, FGF5, NKX2-2, GREB1L, GBX2, GRIA2, GLIPR2, TNFRSF9, ADAMTS19, PDE11A, SALL3, DCT, BDKRB1, IL27, LDHB, ZNF804B, DYNC1I1, FBXL7, EMILIN3, RPS7, ARHGAP6, PPFIBP1, MYOG, ABCC4, RPTN, FSD1, OR12D2, CYP39A1, PTPRH, OLIG3, AHNAK, FREM2, ANKRD35, IGF2BP3, AWAT2, MPPED1, CLDN1, IRAK3, TMBIM6, RBMS3, CLDN34, GLI3, RASGRP2, MAGEB1, NXPH1, BCL2L12, FGFR2, TMEM176A, TLCD2, PRUNE2, TRIML2, NBPF4, EXOC3L1, FGB, DCLK3, PRAMEF14, ITGA7, DRAXIN, EN1, EVC2, PAH, GAS1, RASL11B, CHST11, TMEM184A, MAGEC3, PHGDH, DPP10, CRHR1, TNNC1, HBG2, SH3RF2, HES2, NKAIN4, EXPH5, MAP7D3, ABO, MAGEA12, LHX8, C6orf118, OR1F1, IFT57, PABPC1, ESPNL, KHDC3L, SOX4, GJA3, CLDN19, EVA1A, MSN, TMT1B, TMPRSS3, MMD2, ST18, SPHKAP, PRSS21, RBP4, AGXT, CRYGD, PHLDB2, SLC10A4, CDH23, DRD5, OPTC, PAX3, EPHA2, KRT19, CABP2, PGA3, ALCAM, POU6F2, EVC, FGFBP1, CDK15, GULP1, PDCD1, GRIA4, PPP3R2, NWD2, LCNL1, NRIP2, LIPA, IMPG2, C1orf232, CDX2, PAPPA, FOXI2, TP53TG3, NKX2-4, FAM9A, ADGRG4, EYA1, SLC17A9, DOCK10, GABRG3, ASIC5, CREB3L2, MAGEA6, TFAP2A, BMP2, PPP2R2C, KLRD1, CNGA2, ADRB1, KRT83, UTS2R, PDIA2, CRB2, CPAMD8, NEFL, ASCL1, DSG2, TFAP2D, IGSF11, ARHGDIG, SLITRK6, NKX6-1, NID2, CMTM5, ITPRIP, PRPH, RFPL4AL1, MTHFD2, PRKD1, RTN4RL1, KCNA5, PLEKHG6, WNT9A, TMEM244, LOC102724594, TCF7L2, SUCLG2, MSR1, VWA3B, TRPC5, ALPP, HMGA2, BLCAP, KRT14, ZAR1, MAPK15, BMP5, GCGR, MORC1, PDE1C, RPL5, PCNT, MYT1L, LPAR3, GDNF, STK26, PLA2G3, GALNT12, PIRT, LRP4, EVX2, NFATC1, SULT1E1, ENTPD2, SCG5, PBX1, NTF4, PCGF5, MRAP2, NFATC4, GSC, SATB2, WNT3, COL23A1, TPBGL, SLC24A4, ASIC2, DKK1, CEND1, PRSS33, RGL1, CYP19A1, MAB21L2, WNT10A, VWDE, GAB1, OR2H1, ARHGAP15, GRIN2A, HBG1, PPP1R17, SPX, ADAMTS14, HOXD9, ARHGAP36, ESRRG, FZD8, SERTAD4, FLRT2, MET, SHROOM2, GRID1, CCND1, TRIM48, SLC6A3, DACH2, SYK, ATOH1, PHKA1, CCDC102A, HTR2C, PDLIM3, TRPM1, SLCO1B1, MAFA, TRDN, CCIN, GAD2, DNAH9, TMEM45A, HLX, AARD, PDGFRA, PTGER3, IRX6, NR2E1, MN1, FGF10, ISL2, KNG1, STH, FOXO6, ATP2B4, OR51B4, OC90, FAM181A, CCDC172, QPRT, LGALS7, LGALS1, RPLP0, ABHD12B, IFITM10, KRT17, ITGA2B, RNF43, ASCL5, KCNJ12, AKAP4, ATP8A1, MCF2L2, WNT6, PRPS1L1, CSH2, CCBE1, GALP, TRIM49C, HOXB13, CLCF1, GALNT14, SNX7, ADAM7, NEUROD2, PLEKHA4, KIRREL2, FZD10, P2RX6, FOXL2, HTR6, KIAA0319, BOLL, DMBX1, FEZF1, TMEM278, MOGAT1, SYBU, HOXC13, SLC26A7, MYO3B, MPP3, HOXD10, RSPO2, CRLF2, EFCC1, NFKB2, BDH2, RIN1, ROR2, MYO7B, SNTG2, DKK4, MYL10, TGIF2, ANGPTL1, MSTN, DCAF12L1, SYT8, SULF1, STOML3, GLI1, MNX1, LMO1, WNT11, NTRK1, CYTL1, KL, VSTM2L, REDIC1, PTPRT, EPPK1, CYP2W1, SLC5A12, MTNR1A, POU3F3, PCSK1, TFAP2C, SLC24A2, FMO4, TMEFF2, TP53I13, EVX1, PDE6A, PRSS56, FOXJ1, C10orf53, MTNR1B, KLHL4, EBF1, PRDM1, MAGEC1, GGT6, NTN5, QRFPR, C22orf31, TMEM123, SPINK5, ESYT2, HS3ST3B1, LHX3, RASEF, CPNE7, NKD1, KRT9, USP43, SYNJ2, CNTN3, DEFA5, ILDR2, IRX1, SLC5A7, TNFAIP8, ODAD2, SOSTDC1, ADGRG2, OTX1, TFPI2, EMILIN1, PCK2, XCL1, PCSK2, COL4A5, PCDH10, PRLR, EMX2, B3GNT9, SLC13A5, PRR35, SORCS1, RD3, ENAM, PLXNA2, AJUBA, PPP1R3A, TMEM132B, PSTPIP2, PDE1A, NAT16, HSF5, CTTNBP2, COL21A1, GRXCR2, ASB9, ACSS1, SLC17A8, NOTCH2, LGI2, ZNF679, FGF19, RBM24, LARGE2, SLC5A10, NKX3-2, MEIOC, COL5A1, SIPA1L2, WFDC12, GLP1R, DCBLD2, PRELID2, CFTR, INSC, SCN5A, CNFN, PF4V1, WDR38, MDFI, BDH1, OR13C3, CRLF1, ESRRB, NKX2-8, MROH9, VWA1, ADAMTS6, TRPC3, GDF7, NBPF14, TRIM49, CARMIL3, HTR5A, RASIP1, CHL1, TNP1, HCAR1, TNFRSF19, FGF8, CHGB, FST, CCL7, C3orf80, MYH8, C1QL1, FYCO1, TBX21, NOTO, SLC25A37, CTCFL, SLC1A3, TMEM144, HS3ST3A1, GALNT13, SHD, BCHE, PDGFD, NEFM, TBL1Y, ATP2A3, ADAM19, PRAMEF20, PTPN13, TNNT2, MYOM3, ADGRV1, BSX, RPE65, ADCY8, CABP1, TNNT1, CPN1, EMB, EIF4E1B, MAB21L1, SP5, PHYHD1, PRAMEF7, ARL4C, HOXD13, NTN1, NDST3, ZNRF4, CCL8, OR14A16, TNFRSF11B, TGFB1I1, SSTR4, CREB3L1, TRABD2A, WIF1, EPHB4, SERPINH1, ACKR3, SHISA2, OR1Q1, PYY, ELF5, ST6GALNAC3, ZC3H12A, KCNT2, SPHK1, OR2W1, DDR2, SHC1, HSD17B14, MEIS1, DMRTA1, KCNH5, TNFRSF18, HHIP, RFPL4B, DYNC2I1, ERF, PLG, DHRS4L2, FSTL4, TBX3, NPW, CCDC152, RRAD, NDST4, FOXP4, PTGS1, SPANXD, SRGAP1, SHH, EFCAB5, ZBTB18, MMP2, TSPO, TMC2, PMAIP1, METRN, MTMR11, P2RY1, EPHA7, GUCA2A, CES1, IZUMO1, SEMA3E, NIM1K, NDNF, SYCP1, RPA4, YPEL2, ARSH, CCDC8, NEK7, SLCO4C1, GPC3, CALN1, SHROOM3, TRIP6, GLRA2, OTOG, AGTR1, TPPP3, TG, HOXD8, EFNA4, TRIM43B, KLK4, TPO, LRRTM1, SPSB4, GPC4, POU5F1B, TAL1, EN2, SFRP1, NBPF26, IL15RA, ABLIM3, VSTM4, MYZAP, GCK, DES, LYPD6B, A1BG, SLC44A3, TPD52, SLAMF9, GNG3, SPMAP2, TSPAN2, TWIST2, FUT1, TMEM132E, LRIG3, TGFB2, LAPTM4B, RPS6, ENC1, FAXDC2, OR11A1, TNC, MYL7, KLHL13, TAF4B, KIAA1210, SPATA31E1, SFRP5, ASTN2, DIAPH2, CDH18, RPL3L, SOX3, GSG1L, POU4F1, KRT222, FAM43A, DLX4, ABLIM2, ANKS1B, GDF2, FOXB1, PCSK9, ZNF99, SPEG, CALCRL, BOC, CHRNA1, PRAMEF1, JAM2, MYRF, CXCR4, PCDH18, PDE4B, IL12RB2, ECEL1, KCNU1, PRRX2, DGKK, COL4A6, SCEL, MEPE, MMP7, GRIN3A, SLC30A3, JSRP1, SDC2, MYO3A, LRRC18, DGKI, LBX1, CASP7, NIPAL4, POU3F2, CPNE6, ROBO1, MYLK2, HMX3, CLEC2L, PPM1N, SACK1G, ABCD2, CLIC3, MYBPHL, PBX3, LRRK1, PGM5, PALMD, RIT2, FOXI3, ROBO2, ANKRD30B, HFE, PSAPL1, ISL1, SIAH3, MYLK3, FOXA2, CPNE4, CARD10, RND1, CLIC1, LHX9, MYOCD, GRIK2, PRAMEF15, DSCAM, CAPN13, JPH1, PLXND1, CCDC3, CA4, TIGAR, PGA5, EDA, DRGX, KCNJ5, GABRG1, SNCAIP, DIRAS3, DACH1, RSPO3, FOXD3, SMAD3, DYRK3, FZD7, TMEM35A, POSTN, NTS, FGF18, GDPD4, LMO3, UNC5D, DPYSL4, GAMT, NPVF, NRCAM, AKAIN1, MDFIC, RAB26, SHOX2, ADGRD2, TTLL10, LEFTY2, PDPN, HIF3A, TSPAN8, SLC25A21, DPEP3, VIM, GAD1, NPM1, SLC7A2, LHX5, PRAMEF2, KRT8, HOXD4, CHRND, TNNT3, PTGER2, ERICH2, OPRM1, PRAMEF8, ABCC12, NPHS1, SLCO6A1, GATA4, ADAMTS20, GRIK3, ARHGAP18, ATAD3C, FGFRL1, ITLN2, SPTLC3, PCDH9, VCX, SACK1B, PAX9, CSMD3, PTPRQ, INHBE, PAX7, MT1H, FIBCD1, GRM8, ZNF705A, CA12, TSLP, GNG11, TMEM169, SEMA3D, C11orf87, L3MBTL4, SRL, COL19A1, GABRA2, HAND2, ALDH1A3, MOCOS, PPM1H, OSR2, COLGALT2, LGR5, NOTCH1, A4GALT, HS3ST5, WDR72, LAMP5, UGT8, SOX2, CIMAP3, FGF20, TRIM49B, KCNK12, GPC6, PLA2G1B, GRHL2, TRPS1, RAB38, CMTM3, CSMD1, CSAG3, CHRD, ROR1, DOCK1, DAPK2, PITX2, IGSF9, TOP1MT, PACSIN3, HCAR3, RUNX2, PLA2G4D, PTPN5, TTC9B, ID1, MYOT, ARSJ, XIRP1, DHCR24, GABRE, MSX2, NGFR, TAMALIN, RAPGEF5, FOXA3, GSG1, S100A5, DHRS4, OR13C2, ZNF716, TH, USH1G, GOLIM4, PLK5, LHX6, FOXA1, KIF19, FERMT1, DGKB, HHLA1, CPB1, APCDD1L, GPR12, OR51I2, RGS16, NPPC, LRRC7, EML1, SLC4A11, CBLN2, CRB1, CNTN2, TMEM51, CFAP144, CYP26A1, SERPINF2, GYS2, TAC3, RND2, AMHR2, TOM1L1, OPRD1, GAL, RFTN2, S100A16, ANGPTL2, LRTM1, ADRA1A, FAM151A, ABHD15, CCER2, KRT3, LACTBL1, TMTC2, SLFN13, PNOC, MYC, DKK2, CD82, ADRB3, TNMD, RAX, RXFP3, PRAMEF17, C8orf34, MMP9, PLS3, CCDC141, COL15A1, RAPSN, MMEL1, TMEM132C, ASIC4, CDHR1, RPL22L1, CYB5R2, PDZRN4, MME, PNPLA5, APOL4, PITX1, OR2M3, GOLGA6L2, BPIFB3, NECAB1, DISP3, FKBP10, PMP22, TSPAN18, SYT1, MARVELD1, HSPB3, PRDM6, LPO, VTCN1, OR56A1, SOX13, OCA2, CYP4F12, PAX2, SYT6, CCL14, CHRNA5, ZFP36L1, RINL, MOS, NHLH1, RFX2, SLC39A4, POU3F1, CLIC6, STC1, RPH3A, GRIP2, TBX18, SLC14A1, PDE3A, TSHB, OR2AT4, TEX15, NR2F1, PROM1, GRM1, RALYL, ZFPM2, LOXL1, KCNQ3, UPK3A, SMIM10, KCNG1, PLPP3, RGS7BP, AQP5, MYO7A, UNC5C, TBX5, PRAMEF19, WIPF3, CYYR1, COBL, TENM4, ANKRD65, GARIN5B, LEF1, DDX31, ADGRL2, FOXL2NB, GALR1, TLX3, GARIN6, PDIA5, ADGRG1, GABRA5, ACHE, DMKN, ART3, PSAT1, SLC6A4, NPS, OR4M1, RGR, ELFN1, SGCD, PID1, SIK1, ADAMTSL1, SEMA6A, MICAL1, LHCGR, LECT2, OR13C5, CAV3, CCDC169, SH3GL3, THSD4, ADGRG5, GSTT2B, LRRC38, PLEKHH2, MEOX2, GLI2, RPGRIP1, DMRT2, RASSF9, S100A2, TCF7L1, CLDN4, EBF2, FAP, THBD, C6orf15, ZMAT3, SIX6, CACNA2D4, BAIAP3, GPR63, EDARADD, DLL3, SCARA5, TMPRSS6, POU3F4, XCL2, RPL7, SMPX, DMRT1, BARHL1, RPS14, SYNGR4, NPY2R, HTR3A, KAZN, OBP2A, LMX1A, ONECUT1, LYVE1, TMEM114, ARSI, PYGL, TGM3, DCAF12L2, SIX1, LRIT2, IGF2BP1, SCUBE1, ADAMTS12, KANK4, PRAP1, PAM, RUNX3, RTP5, GPR78, VWCE, SSX1, MC4R, CSRP2, MFAP4, DLX5, SLITRK1, FLNC, EOMES, MS4A6E, SERPINF1, NAV2, COL25A1, PDLIM1, B3GLCT, CALCB, PTHLH, ZNF804A, RSPO1, RHBDF2, SIX5, B3GAT1, ST8SIA5, DAPL1, NRG3, KIF26A, VASH2, CACNG5, CDH7, STC2, HOXD11, CLCNKA, OTOP2, CNGA3, PDZRN3, XDH, DLX1, NPR3, MYBPH, IL18R1, FZD9, DNTT, LAD1, MC5R, DLX3, THRB, PYDC1, CNTNAP2, KCNK9, KCNJ3, FIGN, LIN28A, SLC35D3, GLDC, SSTR1, MAGEA10, HMGCLL1, ACTA1, AKAP6, JPH4, FAM20C, RSPO4, EPHB1, WNT16, CDK5R1, COLEC12, NDP, PRODH2, LUZP4
Column: vdaf194_suppl_supplementary_tables_3.xlsx-DE_genes_Gr4_vs_other-Ensembl_Gene_stable_ID

Genes (1178): DNTT, TNP1, MAFA, CD82, ALCAM, PBX1, AGXT, CCBE1, ADAMTSL1, CYB5R2, SMPX, HOXB13, ZMAT3, LOC102724594, NKX6-1, OR1F1, ITLN2, GYS2, P2RY1, TLE4, ZNF804B, CCDC102A, PPM1H, GRHL2, KHDC3L, GRIK3, HS3ST3A1, HTR6, GRIN2A, DMBX1, ISL1, MET, FOXJ1, GNG3, S100A16, ZNRF4, BMP5, KL, GLP1R, VWCE, INSC, CFAP144, IZUMO1, EPPK1, NPBWR1, PCSK2, LHCGR, FUT1, CACNG5, MAGEB1, FOXA3, MC4R, RBMS3, FGF8, DPEP3, PRAMEF1, TSPAN8, PPP3R2, PLEKHH2, PRAP1, RAPGEF5, STK26, KIRREL2, KCNA1, TLX3, TMEM82, RFPL4AL1, CABP2, ASB9, EOMES, KCNA5, CSH2, NNAT, EFCAB5, PDGFRA, PSTPIP2, RPE65, TPD52, KCNJ12, CCDC152, RASSF9, ADCY8, CCDC8, HSPB3, CDK5R1, RFPL4B, S100A2, CPB1, KANK4, CHRNA5, LAMP5, ID1, EBF2, GARIN6, RUNX2, AHNAK, SUCLG2, FZD10, DKK1, CRB2, TNFRSF18, GSC, DCAF12L2, WNT9A, LILRB5, LPAR3, ZFPM2, MYO7A, FAXDC2, CCL8, LDHB, RASIP1, SLCO6A1, PDZRN3, KCNG1, SLC44A3, TMEM132B, NDNF, SPANXD, SYNJ2, EFCC1, TBX5, SOX4, IL18R1, DMKN, SLITRK6, MYBPH, MROH9, MAGEA12, SHROOM3, YPEL2, ABCD2, PDGFD, MAGEC1, GPR78, ERF, RPLP0, VSTM2L, HES2, DLX1, GGT6, CRB1, GAL, RPL30, C1orf232, SOX3, ABHD15, CNGA2, GREB1L, SSTR1, GABRA5, CNTN3, SCN5A, TOP1MT, ARSH, KNG1, SPSB4, AMHR2, RPS14, RPL22L1, ATP2B4, PTGER2, OC90, FGF18, KCNT2, DGKB, TPBGL, SIAH3, GLI1, MOCOS, CYP2W1, CAV3, SLAMF9, C3orf80, LRIT2, TNFRSF9, TFAP2C, NPR3, PDE6A, GPC3, EDARADD, PSAPL1, LRRK1, DIAPH2, WNT3, EDA, GFPT2, TMEM184A, GOLIM4, DOCK10, PF4V1, SPHKAP, C11orf87, ST6GALNAC3, JSRP1, KIAA1210, NTN5, RPS6, ADGRG2, ELF5, FZD9, FSD1, PHKA1, RND2, CCND1, EVC2, TMPRSS6, LMX1A, DMRT1, CALCB, RPGRIP1, OR2AT4, GSTT2B, PRAMEF2, TMEM144, DYRK3, XDH, SERPINH1, PCDH18, EVX2, LUZP4, FGFR2, SLC13A5, HMGCLL1, CXCR4, PRRX2, CHGB, GRIP2, AKAP6, GUCA2A, TSLP, NTF4, SLC5A10, NID2, NR2E1, GPC4, SLC1A3, SFRP1, PLA2G1B, KRT14, CHN2, ADGRL2, TAF4B, USH1G, RFTN2, FREM2, HTR3A, CPNE7, ASIC2, VSTM4, DHRS4L2, SERTAD4, QPRT, VIM, ABLIM2, OR1Q1, MYL10, BCL2L12, SPHK1, SCUBE1, DACH1, ARHGDIG, PRUNE2, PLPP3, RAPSN, CDX2, KAZN, NPNT, SLC26A7, TMEM114, PRPS1L1, NAV2, P2RX6, KIF19, CYP39A1, FERMT1, ITGA7, PHGDH, HOXD13, PRKD1, SACK1H, NDST4, GRXCR2, LGALS1, XCL2, SNX7, SFRP5, PCDH10, FYCO1, GRM8, CSMD1, ANGPTL2, PLA2G3, PCDH9, MME, FZD8, ADGRG5, AWAT2, RUNX3, QRFPR, DRAXIN, PTPRT, PRODH2, HHLA1, RASGRP2, CDK15, SYCP1, PRAMEF15, CPAMD8, CRHR1, COL21A1, OR12D2, RINL, PGA3, PCK2, SATB2, DACH2, TSHB, ATP8A1, LOXL1, LRP4, DLX3, ZNF280A, XCL1, SYBU, PABPC1, CALCRL, AKAIN1, NTN1, SHC1, POU3F1, VCX, C1QL1, TSPO, BLCAP, SH3GL3, CCDC169, JPH4, MTHFD2, ROR2, KRT8, MSN, PAWR, CLDN1, AGTR1, PRLR, UTS2R, THSD4, WIF1, PBX3, OR2H1, AJUBA, PPP1R17, TMEM244, GABRA2, PLTP, BDKRB1, MEPE, ADRB3, L3MBTL4, MMEL1, PDE1A, BOC, SP5, TFAP2A, FAM151A, FGF19, FLRT2, HIF3A, RAB38, ADAM7, TRIM49B, RALYL, MYO7B, NOTCH2, PRAMEF8, COL15A1, DHRS4, RIN1, SHISA2, PLG, WNT16, CDKN1C, OTX1, HLX, KRT37, DLX4, FOXI3, SPMAP2, SLC4A11, FOXO6, TBL1Y, COBL, SRL, MYOT, ST8SIA5, PPP1R3A, ROBO1, OR13C5, DES, PTPN13, SLC6A4, OBP2A, ADGRG1, HFE, ASIC4, LHX6, EMX2, PYGL, PMAIP1, SIX1, NRIP2, ROBO2, ACHE, NKD1, MYO3A, INHBE, MAGEA6, GARIN5B, ST18, PRDM6, LGR5, APOBEC4, TRIM48, MPP3, TCF7L2, TMEM176A, ESRRG, RASL11B, SCEL, CLDN4, TMEM51, SHH, CHST11, SRGAP1, TRPM1, SLC25A37, DPYSL4, ODAD2, RD3, PID1, DGKI, DCAF12L1, IL15RA, CLCF1, TNNT3, MARVELD1, CCDC172, PCGF5, TG, PCNT, TMEM278, GAD1, GPR63, NWD2, HAND2, BCHE, MTNR1A, EMB, NPVF, CCIN, LMO1, GSG1, PCSK1, NFATC4, NIPAL4, PRAMEF19, KRT9, NOTO, KCNK12, PDCD1, MN1, TMTC2, GCK, EN2, ATP2A3, COL4A5, NKX3-2, MEIOC, MYOG, SLC30A3, FGFRL1, SLC25A21, S100A5, GLDC, CACNA2D4, PAH, PDLIM3, MTMR11, SYT1, OR4M1, GPR12, SPX, PMP22, POU3F3, OPRM1, LHX5, CPNE4, KCNJ3, ZC3H12A, GNG11, ANKRD35, ABHD12B, LHX9, TRPS1, FKBP10, DDX31, ESPNL, KCNJ5, PHLDB2, GLIPR2, RGR, ATOH1, WNT10A, NKX2-4, RSPO3, OTOP2, KCNQ3, STOML3, BARHL1, PDE11A, COLEC12, SIX5, ABCC4, BSX, C6orf118, MYT1L, NBPF4, TMEM169, CSRP2, NFKB2, OR2M3, CHRNA1, ADAMTS19, RPL7, RAX, OR51B4, ERICH2, COL5A1, STC2, IRAK3, IFITM10, LRRC7, IMPG2, PIRT, COLGALT2, CFTR, PAX7, KRT83, ITPRIP, SH3RF2, FOXP4, ZNF804A, NBPF26, SOSTDC1, ILDR2, DMRT3, TMEFF2, KRT31, ARHGAP36, TGFB2, ENAM, SLC17A8, OSR2, DIRAS3, SLCO4C1, NPS, EBF1, FAT2, KCNIP4, TNFRSF19, NBPF14, NIM1K, TAMALIN, TSPAN2, SACK1B, GAD2, CRYGD, TNFRSF11B, RPS7, JPH1, ACSS1, TNNC1, CTTNBP2, FLNC, HSF5, LBX1, MMP9, MTNR1B, TFPI2, DKK2, NECAB1, HBG2, CNTN2, USP43, RGS7BP, OR9G1, WNT11, SMIM10, MSX2, FAM43A, NKX2-8, PTPN5, CHRND, OR11A1, MDFIC, GLI3, SLCO1B1, SALL3, GAS1, PITX2, HSD17B14, DGKK, MYLK2, FOXA2, TBX21, TGIF2, DHCR24, GABRE, CCDC3, FAP, EMILIN1, NRG3, XIRP1, LRRC18, GATA4, EXPH5, KLHL4, CEND1, MYL7, GULP1, LRTM1, MYRF, CYYR1, MMP2, OR51I2, TRPC5, GALR1, CDH23, KCNH5, OLIG3, NKAIN4, DEFA5, CNGA3, ARL4C, PLXNA2, MAPK15, DOCK1, RTN4RL1, RFX2, GLI2, OPTC, YAP1, RXFP3, DCT, STC1, SELENBP1, CLDN34, DCBLD2, EIF4E1B, DNAH9, PLK5, SLC39A4, LARGE2, CPN1, GRIK2, CLIC3, ALK, SHROOM2, VTCN1, PDIA5, KRT222, DSCAM, FGF10, A4GALT, PITX1, CLYBL, KIR2DL4, MOS, ARHGAP15, CDHR1, FOXA1, LYPD6B, TGM3, MS4A6E, HS3ST3B1, PDE1C, SPATC1L, GRIA2, CRLF2, CA12, HOXD9, LGALS7, UNC5C, ABO, GK2, MT1H, PDE3A, LCNL1, FSTL4, MYC, PRSS33, B3GAT1, EPHB4, SYK, GALNT14, LECT2, ABCC12, FMO4, HTR5A, LAD1, THBD, BOLL, MC5R, FAM20C, RBP4, LYVE1, MYOCD, EXOC3L1, SYT8, ARSI, KRTAP3-2, GRIA4, FOXB1, TMBIM6, FGF5, NPHS1, ADGRG4, IGSF9, ADAMTS20, KIAA0319, LHX8, DLX5, BAIAP3, GALNT12, B3GLCT, TMEM45A, DISP3, CIMAP3, GDF7, PDPN, SGCD, CES1, ENC1, POU5F1B, AQP5, TMT1B, C10orf53, ATAD3C, RND1, EML1, NEUROD2, PLEKHG6, ZNF99, TNNT1, VASH2, RPTN, HOXC13, SYT6, TFAP2D, TP53TG3, PRAMEF7, MYOM3, TCF7L1, OR13C3, ASCL5, LRIG3, RGS16, TRIML2, TRIM43B, ZAR1, GJA3, SERPINF2, CREB3L1, NPPC, C8orf34, PRSS21, IGF2BP3, DYNC1I1, FST, ZBTB18, LIN28A, CSMD3, ADAM19, PRPH, SPINK5, ITGA2B, FAM181A, MORC1, TNC, WNT6, TMC2, HCAR3, SIK1, COL4A6, PCSK9, GABRG1, VWA1, TNFAIP8, CLCNKA, NEK7, NTS, CYTL1, PPM1N, DPP10, SSTR4, FOXI2, TGFB1I1, SSX1, BDH2, CLDN19, LHX1, PRSS56, LEF1, GSG1L, GPC6, TLCD2, ABLIM3, CAPN13, TIGAR, LRRTM1, PTGS1, POSTN, TBX3, PYDC1, MYO3B, SULF1, UGT8, CA4, KRT17, SLFN13, MMD2, LRRC38, CARD10, KIF26A, TMEM132C, TSPAN18, ARSJ, PRDM1, HHIP, IRX6, NKX2-2, ADGRV1, CMTM5, PLEKHA4, RHBDF2, EFNA4, NHLRC4, SCG5, TRABD2A, GRID1, TRIP6, SIX6, RNF43, OTOG, CCER2, DLL3, SYNGR4, CCL14, ECEL1, HMGA2, NAT16, PYY, EVA1A, ENTPD2, DRD5, SLC10A4, MMP7, TAL1, RSPO2, STH, PAX9, LIPA, POU4F1, TMEM35A, ZNF705A, TPPP3, ROR1, RPS18, MYZAP, PTHLH, MAP7D3, FIBCD1, CABP1, PRAMEF20, NEFM, ASIC5, ONECUT1, SLC5A12, ARHGAP6, ADAMTS12, LACTBL1, HOXD4, TMEM123, TRIM49C, TEX15, GLRA2, NPW, IRX1, WFDC12, ZNF716, WIPF3, ELFN1, BDH1, NPM1, SHOX2, ZNF679, KCNK9, TH, PLS3, UPK3A, SLITRK1, MPPED1, PRELID2, C8orf88, TTLL10, SLC24A4, ANKRD30B, GDF2, RPH3A, COL23A1, KCNU1, MYLK3, MDFI, GAMT, PRR35, CREB3L2, LGI2, SLC5A7, RRAD, LAPTM4B, CMTM3, GOLGA6L2, CLIC6, FEZF1, ACTA1, GABRG3, PLXND1, PAM, LPO, FGFBP1, MCF2L2, PPFIBP1, TMEM132E, NOTCH1, HBG1, MAB21L2, ARHGAP18, EVX1, WDR38, RPL5, MICAL1, SLC14A1, KRTAP5-5, ADAMTS6, GDNF, NDST3, C6orf15, AKAP4, NR2F1, ADAMTS14, ACKR3, MOGAT1, PNPLA5, KLK4, B3GNT9, DAPL1, RGL1, DCLK3, ANKS1B, NFATC1, BPIFB3, MAGEC3, SIPA1L2, TNNT2, APCDD1L, SDC2, ZFP36L1, SPEG, OPRD1, PROM1, CDH7, AHRR, TRPC3, NXPH1, ADRB1, POU6F2, SLC24A2, DSG2, PRIMA1, PDIA2, FOXL2NB, CLIC1, SOX13, ISL2, HS3ST5, TTC9B, PAPPA, OR13C2, SNCAIP, SLC17A9, APOL4, PDE4B, HOXD11, TRDN, GDPD4, LMO3, SHD, SPTLC3, RBM24, ALDH1A3, GALNT13, SACK1G, BMP2, GRIN3A, GAB1, SLC6A3, FZD7, RTP5, RPL3L, SLC35D3, FIGN, PPP2R2C, TOM1L1, SCARA5, CDH18, REDIC1, MAB21L1, UNC5D, TBX18, FOXD3, PAX2, ESRRB, THRB, PDZRN4, NOTUM, TPO, ASCL1, OR56A1, SEMA3D, CHL1, METRN, GRM1, CYP26A1, EYA1, OR14A16, SERPINF1, PGM5, COL25A1, RSPO4, KRT3, NTRK1, ADRA1A, PLA2G4D, MEOX2, CNTNAP2, CALN1, DYNC2I1, OR2W1, MFAP4, FGF20, VWDE, EMILIN3, IL27, DKK4, GCGR, ASPDH, IGF2BP1, KRT19, NRCAM, EN1, POU3F4, RASEF, TRIM49, TNMD, MNX1, FGB, SPATA31E1, RSPO1, PNOC, A1BG, CNFN, RAB26, AARD, RIT2, ANKRD65, FAM9A, MYBPHL, ART3, CYP4F12, PGA5, MAGEA10, TWIST2, DAPK2, DDR2, PHYHD1, PTGER3, EVC, PTPRH, PACSIN3, EPHA7, CASP7, SMAD3, DRGX, SEMA3E, CHRD, NHLH1, PRAMEF14, JAM2, ESYT2, PALMD, OCA2, DMRT2, MEIS1, KLHL13, GALP, HTR2C, PDLIM1, CYP19A1, IL12RB2, WDR72, CCDC141, LEFTY2, PAX3, KLRD1, SORCS1, HMX3, GBX2, C22orf31, CRLF1, NDP, ASTN2, HOXD10, NGFR, NEFL, TP53I13, CBLN2, CPNE6, MYH8, HOXD8, SNTG2, PRAMEF17, EPHB1, EPHA2, CSAG3, PTPRQ, SULT1E1, SEMA6A, TMPRSS3, IGSF11, LHX3, POU3F2, RPA4, ADGRD2, VWA3B, CARMIL3, FOXL2, PSAT1, FBXL7, GSTT2, MRAP2, SOX2, NPY2R, CTCFL, ANGPTL1, SLC7A2, CCL7, TENM4, MSTN, HCAR1, ATP6V1G3, ALPP, MSR1, COL19A1, CLEC2L, DMRTA1, TAC3, IFT57
Column: vdaf194_suppl_supplementary_tables_3.xlsx-DE_genes_Gr4_vs_other-Gene_name

Paper: PMC12559851 (part 8 of 9)
